Paper: PMC8929291
Source: Rummagene, which extracts columns of genes from supplementary tables. Genes are given as human symbols even where the study used another organism, and not in the table's order.

Column: fcell-10-847513.nxml--node_name
Caption: that 101 hub genes have been analyzed, as shown in Supplementary Figure S3A and **Table 1**  Hub gene analysis by GO analysisSAT1HSPA5SLC1A5GLS2FDFT1TFRCDPP4HSPB1CSNCOA4NFE2L2CDKN1ACARSCISD1RPL8EMC2ATP5G3GPX4ALOX15SLC7A11LPCAT3ACSL4
Genes (22): ACSL4, ALOX15, ATP5MC3, CARS1, CDKN1A, CISD1, CS, DPP4, EMC2, FDFT1, GLS2, GPX4, HSPA5, HSPB1, LPCAT3, NCOA4, NFE2L2, RPL8, SAT1, SLC1A5, SLC7A11, TFRC
